Gene lists read by software from the paper's tables and supplementary files (Rummagene). Names were converted to human gene symbols, whatever the organism studied; row order is not kept.

Genes (5): ALOX5, CYP1A2, CYP3A4, F3, PDE5A
Column: ijpr-25-1-171015-s001.pdf-8-Target

Paper: PMC13769049
